Paper: PMC4831647
Gene lists read by software from the paper's tables and supplementary files (Rummagene). Names were converted to human gene symbols, whatever the organism studied; row order is not kept.

Column: v1.xml-Table_1-Unnamed_0
Genes (10): RET, NTRK1, ROS1, BRAF, GNAQ, KIT, ALK, GNA11, NRAS, HRAS

Column: v1.xml-Table_3-Secondary_oncogenic_driver_mutations
Genes (17): CCND1, CDK4, TP53, MITF, NF1, CTNNB1, PPP6C, BAP1, SF3B1, RAC1, SMARCA4, TERT, WHR1, PTEN, EZH2, CDKN2A, ARID2
